Paper: PMC8826718
Source: Rummagene, which extracts columns of genes from supplementary tables. Genes are given as human symbols even where the study used another organism, and not in the table's order.

Column: 12935_2022_Article_2485.nxml--Gene_markers
Caption: and the abundances of multiple immune cells (dendritic cells, neutrophils, CD8+ T cells, macrophages, CD**4**)  The relationships between CPNE1 expression and immune markers in LIHC (TIMER)PuritypCD8ACD8BCD3DCD3ECD2CD19CD79ACD86CD115 (CSF1R)CCL2CD68IL10INOS (NOS2)IRF5COX2(PTGS2)CD163VSIG4MS4A4ACD66b(CEACAM8)CD11b (ITGAM)CCR7KIR2DL1KIR2DL3KIR2DL4KIR3DL1KIR3DL2KIR3DL3KIR2DS4HLA-DPB1HLA-DQB1HLA-DRAHLA-DPA1BDCA-1(CD1C)BDCA-4(NRP1)CD11c (ITGAX)T-bet (TBX21)STAT4STAT1IFN-γ (IFNG)TNF-α (TNF)GATA3STAT6STAT5AIL13BCL6IL21TGFBR2IRF4PU.1(SPI1)STAT3IL17ACCR10FOXP3CCR8STAT5BTGFβ (TGFB1)PD-1 (PDCD1)CTLA4LAG3TIM-3 (HAVCR2)GZMB
Genes (46): LAG3, STAT3, CD163, IRF5, CTLA4, GATA3, KIR3DL1, CD68, STAT5B, CD3E, CD8B, FOXP3, MS4A4A, IL10, IL17A, STAT6, CCR7, CD19, KIR2DL1, CD2, HLA-DPA1, GZMB, CD86, STAT5A, KIR3DL3, HLA-DQB1, KIR2DL4, KIR3DL2, IL21, KIR2DS4, TGFBR2, HLA-DRA, IL13, CD8A, HLA-DPB1, VSIG4, CCR8, CD3D, CCL2, CD79A, BCL6, KIR2DL3, IRF4, CCR10, STAT1, STAT4
